Source: Rummagene, which extracts columns of genes from supplementary tables. Genes are given as human symbols even where the study used another organism, and not in the table's order.

Genes (5): PGD GOT1 GOT2 MDH2 MDH1
Column: ece30005-1456-sd1.docx-1-Locus
Caption: EF1α was also scored. Both EFBis and EFprem's loci showed sample monomorphism (see Results). **Table S1**  Table S1.Molecular markers: locus name, source, primer sequence, annealing temperature (T°C) and fragment length (L) in base pairs.Table S2. Kerguelen blue mussels

Paper: PMC4395175
